Gene lists read by software from the paper's tables and supplementary files (Rummagene). Names were converted to human gene symbols, whatever the organism studied; row order is not kept.

Genes (10): F9 F3 F10 F12 F8 F11 F2 F7 F5 ATP5PF
Column: pone.0253391.s007.docx-0-Formulation_code
Caption: 0.005. The raw data for all the above experiments are attached in supplementary data (S1–**S5**)  Rate constants and correlation coefficient fits of different kinetic equations for the 13 formulations of ranitidine HCl (150 mg) matrix tablets prepared as per CCD.(DOCX)  Click here for additional data file

Paper: PMC8232414
